Gene lists read by software from the paper's tables and supplementary files (Rummagene). Names were converted to human gene symbols, whatever the organism studied; row order is not kept.

Genes (28): AHI1, APOE, AR, BDNF, CHRNB2, COMT, DAO, DISC1, DRD2, DRD5, FOXP2, GABBR1, GABRG2, GRIN2B, GRM3, HTR2A, IL10, IL1B, MAOA, MTHFR, PTPRZ1, RELN, SLC18A1, SLC1A2, SLC6A3, SLC6A4, STX1A, TNF
Column: tp2012105a.nxml--Genes
Caption: in other neuropsychiatric disorders that exhibit neuroanatomical or functional abnormalities in the hippocampal formation (**Table 1**)  Twenty-eight schizophrenia susceptibility genes are also implicated in other neuropsychiatric disorders that exhibit neuroanatomical or functional abnormalities in the hippocampal formationSLC6A4BDNFAPOESLC6A3MTHFRDISC1CHRNB2HTR2AMAOADRD2SLC1A2COMTARGABBR1GABRG2IL10IL1BTNFAHI1DRD5FOXP2PTPRZ1RELNGRM3DAOGRIN2BSTX1ASLC18A1Total numberPercentage

Paper: PMC3565813
